Paper: PMC13601198
Gene lists read by software from the paper's tables and supplementary files (Rummagene). Names were converted to human gene symbols, whatever the organism studied; row order is not kept.

Column: v1.xml-Table_3-Target
Genes (7): NR1D1, ATR, SETD2, CHEK1, CDC7, WEE1, PRMT5
